Paper: PMC12904784
Gene lists read by software from the paper's tables and supplementary files (Rummagene). Names were converted to human gene symbols, whatever the organism studied; row order is not kept.

Column: 41592_2025_2960_MOESM4_ESM.xlsx-TABLE_S1-Unnamed_1
Genes (6): SEC61B, ACTB, TUBA1B, LMNB1, TOMM20, ST6GAL1
